Paper: PMC12266757 (part 1 of 2)
Gene lists read by software from the paper's tables and supplementary files (Rummagene). Names were converted to human gene symbols, whatever the organism studied; row order is not kept.

Column: ACEL-24-e70075-s003.xlsx-Total_pF_Young_vs_Old-Gene
Genes (717): ABCA2, ABCC2, ABCC3, ABCG2, ABHD14B, ABHD2, ABLIM3, ACAD10, ACBD4, ACE, ACOX2, ACSS1, ACTL6A, ACVRL1, ADAMTS14, ADAMTS6, ADCY9, AFAP1, AFDN, AFF2, AFG2A, AGK, AGPAT5, AJAP1, ALDH3A1, ALDH3B1, ALDH6A1, ALDOC, AMOT, AMPD2, ANAPC1, ANKRD28, ANKS1A, ANP32B, ANXA2R, ARHGAP11A, ARL2BP, ARL4C, ARL6IP1, ASAP3, ASB1, ASH2L, ASNS, ASPA, ATAD2, ATAD5, ATF5, ATF7IP2, ATL2, ATP8B2, B3GNT8, B3GNT9, B4GALNT3, BACE1, BARD1, BCAS1, BLM, BORA, BORCS6, BRCA2, BRD3OS, BRI3BP, BRIP1, BRIX1, BRME1, BST2, BTF3L4, BTN3A1, BUB1B, BUB3, C2orf81, C3orf70, C4orf46, C5orf34, CACNA1A, CACYBP, CADPS, CALB2, CALR, CASP10, CASP3, CAV2, CBL, CBX5, CCDC102A, CCDC138, CCL2, CCN5, CCNE2, CCT2, CCT5, CD14, CD4, CD81, CD9, CDC16, CDCA4, CDH6, CDIN1, CDIPT, CDK1, CDR2L, CELF1, CENPE, CENPI, CENPL, CENPN, CENPU, CEP20, CEP76, CEP78, CES1, CFD, CHAC2, CHDH, CHEK2, CHPF2, CHSY1, CIP2A, CITED2, CKAP2L, CKAP5, CLEC2A, CLSPN, CMC2, CMIP, CMSS1, CMTM7, CNPY4, COA5, COL9A2, COLEC12, COLGALT2, COMTD1, COPS3, COQ5, CORO2B, CPAP, CRADD, CRELD2, CSE1L, CSGALNACT1, CSNK2A1, CTPS1, CTSK, CTSZ, CYB561, CYB561D1, CYCS, CYGB, CYS1, DBF4, DCP1B, DCTN1, DDR1, DEPDC1, DGCR2, DHX15, DHX9, DIAPH3, DNA2, DNAJB2, DNAJC4, DNAJC9, DNMBP, DOCK3, DOK4, DONSON, DTNBP1, DYNC1I1, E2F7, E2F8, ECT2, EDA2R, EFCAB13, EFNA5, EFNB1, EHD3, EIF2S3B, EIF3M, ELFN2, EMCN, EMILIN1, EMX2, ENDOV, ENO2, ENOPH1, ENOX1, EPHX1, EPHX2, ERBB3, ESCO2, ESM1, ESPNL, ETS1, ETV5, EVI5L, EXO1, EXOSC8, EZH2, F2RL2, F8, FAM107B, FAM111A, FAM111B, FAM13C, FAM167A, FANCI, FANCL, FARSB, FAXDC2, FBLN5, FBXO32, FBXO43, FBXO5, FDXR, FGF13, FGF5, FIGNL1, FILIP1L, FIRRM, FMO4, FOXE1, FOXL2, FOXL2NB, FOXO4, FRMPD4, FZD2, G3BP1, GANC, GAS2L3, GBF1, GBP4, GDPD5, GEN1, GJD2, GLMP, GLYATL1, GMNN, GMPS, GNAZ, GNPTG, GOLGA3, GPR108, GPR156, GPSM2, GRAMD4, GRPEL1, GSTCD, GTPBP4, GYPE, H1-2, H1-3, H2AC12, H2AC13, H2AC14, H2AC25, H2AC7, H2AC8, H2BC14, H2BC26, H2BC9, H3C4, H3C6, H3C7, H3C8, H4C1, H4C4, H4C5, H4C6, H4C9, HACD1, HACD4, HAND2, HAUS1, HAUS3, HCFC1R1, HDAC11, HDAC5, HDLBP, HECW2, HELLS, HFE, HHIP, HHIPL2, HIPK2, HMGB2, HMGXB4, HMMR, HNRNPDL, HOXA11, HOXA9, HOXB8, HOXB9, HOXC10, HOXC11, HOXC9, HOXD10, HOXD11, HPS1, HS1BP3, HSBP1L1, HSPA14, HSPA9, HSPB7, HSPB8, IFFO1, IFI27, IFIT3, IFITM10, IGF2BP1, IGFBP3, IGFBP6, IL11, IL18, IL32, IL6R, INSYN1, IPO5, IRF6, IRX5, ISCU, ITGA4, ITGA9, ITGB3BP, ITPKB, ITPKC, ITPRIP, JDP2, KANK4, KATNIP, KCNG1, KCNMA1, KCNQ3, KCTD16, KCTD21, KIAA1958, KIF15, KIF18A, KIF20B, KIF23, KLC4, KLHL3, KNSTRN, KNTC1, KPNB1, KRT16, KRT33B, KRT34, LAMA2, LAMA4, LAMB1, LARP1B, LBH, LDHD, LGALS3, LGALS9, LHPP, LIF, LIN9, LPAR6, LPCAT1, LRATD2, LRIG3, LRR1, LRRC8C, LRRC8D, LSAMP, LSS, LYPLA1, LZTS2, MAF, MAGED1, MAGEH1, MAGOHB, MAMDC2, MAMDC4, MAN1A1, MAP1A, MARCHF5, MARCHF8, MARVELD1, MASTL, MCM10, MCM6, MCMBP, MCUB, ME2, MEIS2, MELK, MEOX2, MFHAS1, MGAM, MGARP, MGAT4B, MGST2, MIB2, MICAL1, MIS12, MIS18BP1, MMS22L, MPHOSPH9, MPV17, MRE11, MSH6, MST1R, MSX1, MT1E, MT2A, MTBP, MTFR2, MTHFD2, MTHFR, MTMR11, MTRR, MTSS1, MXD4, MXRA5, MXRA8, MYB, MYCT1, MYEF2, MYO1D, MYORG, MZT1, NAA38, NASP, NCAPD3, NCAPG, NCAPG2, NDC1, NDC80, NDST1, NEFH, NEFM, NEIL3, NEMP1, NETO2, NGF, NHSL1, NIBAN1, NINJ2, NOP58, NPAS2, NPDC1, NPM1, NPTX1, NSUN2, NUDT18, NUF2, NUFIP1, NUMBL, NUP107, NUP153, NUP155, NUP205, NUP35, NUP58, NUP88, OAS3, OBSL1, OLA1, OLFM2, ORC5, OSGEPL1, OSR2, P3H3, PABIR2, PACC1, PAICS, PAK1IP1, PAMR1, PAPPA2, PARPBP, PAX3, PCDH10, PCNX2, PDCD1LG2, PDE3A, PDE4D, PDGFRB, PDIA5, PDLIM1, PDLIM3, PEAR1, PEX11A, PEX11G, PEX26, PGM2, PHACTR4, PHLDA3, PIGS, PIGZ, PIK3R2, PITPNB, PITPNM3, PITX1, PKNOX1, PLA2G4A, PLA2G4C, PLAC9, PLAT, PLAUR, PLCB1, PLCD3, PLEKHA4, PLEKHA6, PLK4, PLXNB2, PMAIP1, PNO1, PNP, PNPO, PODXL2, POFUT2, POLA1, POLD3, POLE2, POLR3K, PPARA, PPP2CA, PPTC7, PRCD, PRCP, PRIM1, PRIMPOL, PRKN, PRPS2, PSG5, PSIP1, PSMD12, PSMD5, PTGES3, QPRT, RAB40B, RAD18, RAD51B, RAI14, RANBP17, RBBP4, RBL1, RBM15, RCAN2, RELL1, RELN, RETSAT, RFC3, RFC4, RFTN1, RGCC, RHPN2, RIN2, RIPK4, RMC1, RMND1, RNASEH2B, RNF112, RNF138, RNF4, ROM1, RPA1, RPP30, RPS27L, RPS6KA1, RPSA2, RRAS, RRM1, RRP15, RTKN2, RTL8B, RTL8C, SCFD2, SCML2, SELENOP, SEPTIN8, SERPINA9, SERPINE1, SFXN4, SGCA, SGO2, SGSH, SH3TC1, SHE, SHISA2, SHOX2, SHROOM3, SIL1, SINHCAF, SIPA1L1, SIPA1L3, SKIDA1, SLC17A5, SLC24A3, SLC25A20, SLC25A29, SLC25A40, SLC25A42, SLC25A43, SLC35E1, SLC38A12, SLC49A3, SLC67A1, SLCO2A1, SMC2, SMC4, SMOX, SMPD1, SNAI3, SNRPD1, SNX18, SNX5, SPATA18, SPATA20, SRSF3, SRSF7, ST7L, STARD10, STIL, STMN2, STRA6, STRIP2, STX18, STX2, SUZ12, SYNE2, SYNE3, SYTL4, TAF15, TBC1D17, TBC1D31, TBX15, TCF21, TCIRG1, TCP1, TECPR2, TEKTIP1, TEX10, TEX30, TFPI2, TGIF1, TGM2, TLR4, TM4SF1, TMEM119, TMEM132A, TMEM175, TMEM220, TMEM229B, TMEM243, TMEM42, TMEM98, TMPO, TOP2A, TP53BP2, TRAPPC1, TRIM55, TRPC6, TSR1, TTF2, TTK, TTLL3, TUBGCP3, TUBGCP6, TWIST2, TXNDC15, UBA2, UBE2T, UCHL5, UMPS, UPP1, USP1, USP13, USP31, USP35, UTP11, UTP6, VANGL1, VEGFA, VIT, VMAC, VRK1, VSTM2L, WDHD1, WDR12, WDR75, WLS, WNT2, WNT2B, WNT4, XPO5, XRCC5, YEATS4, ZBTB3, ZC3H7B, ZCCHC24, ZDHHC1, ZDHHC13, ZER1, ZFP36L1, ZFYVE1, ZGRF1, ZIK1, ZMAT4, ZMYND8, ZNF207, ZNF280B, ZNF367, ZNF423, ZNF492, ZNF503, ZNF519, ZNF540, ZNF627, ZNF724, ZNF730, ZWILCH, ZYG11A

Column: ACEL-24-e70075-s003.xlsx-SN_Young_vs_Old-Gene
Genes (1569): AAMP, ABCB1, ABCD4, ABCF1, ABCG1, ABHD2, ABRAXAS1, ACACB, ACAP1, ACER2, ACHE, ACOT7, ACOT8, ACP2, ACP7, ACSL5, ACSM6, ACTR10, ACTR1A, ACTR8, ACTRT3, ADAM12, ADAM19, ADAMTS14, ADAMTS19, ADAMTS2, ADGRE2, ADGRF5, ADGRG2, ADGRL4, ADISSP, AFAP1L2, AFF1, AGBL3, AGGF1, AGMAT, AGO2, AHCYL2, AHI1, AHSA1, AJAP1, AKAP13, AKAP9, AKT1S1, ALDH1A1, ALDH3A2, ALDH3B1, ALKBH7, ALMS1, ALOX12, ALPK3, ANGPT2, ANK1, ANKAR, ANKHD1, ANKK1, ANKRD10, ANKRD17, ANKRD18A, ANKRD29, ANKRD31, ANKRD35, ANKRD36, ANKRD36B, ANKRD36C, ANKRD50, ANKRD52, ANKZF1, ANO2, ANXA13, ANXA6, AP1M1, AP2A2, AP2B1, AP2M1, AP2S1, APBA1, APC, APEH, APEX1, APMAP, APOBEC2, APOC1, APOE, AR, ARAP3, ARCN1, ARHGDIG, ARID5B, ARL10, ARMC3, ARMC8, ARMCX1, ARMCX4, ARMH4, ARPC1A, ARSB, ARSK, ASIC1, ASPM, ASPRV1, ASTE1, ASXL1, ATAD5, ATAT1, ATP10A, ATP2A3, ATP5F1A, ATP5F1B, ATP5MC3, ATP5ME, ATP5PB, ATP5PF, ATP6V0B, ATP6V0D1, ATP6V0E2, ATP6V1B2, ATP6V1G1, ATP9B, ATPAF1, ATXN7, AURKA, AZGP1, AZIN1, B4GALT5, BABAM1, BACH2, BAIAP2L1, BASP1, BCAN, BCAT1, BCHE, BCL11B, BCL6B, BCS1L, BDKRB2, BDNF, BEND4, BEND7, BEST1, BEX3, BICRAL, BLTP3B, BMP8A, BNC2, BOLA3, BORA, BORCS6, BTBD18, BTBD19, BTNL9, BYSL, BZW1, C12orf43, C12orf56, C15orf40, C15orf62, C16orf96, C19orf18, C19orf53, C1QBP, C1QTNF7, C1orf162, C22orf39, C2CD2, C4BPA, C5orf34, C6orf163, C8orf48, CA13, CAB39L, CABIN1, CACNA2D2, CACNB3, CADM3, CADPS, CALML4, CALN1, CALR, CAPNS1, CAPZB, CARHSP1, CARNMT1, CARTPT, CASP4, CATSPER2, CATSPERE, CATSPERT, CAV1, CAV2, CAVIN2, CBL, CBLN1, CCDC102B, CCDC127, CCDC138, CCDC144A, CCDC146, CCDC167, CCDC171, CCDC180, CCDC184, CCDC191, CCDC200, CCDC34, CCDC6, CCDC66, CCDC7, CCDC77, CCDC82, CCDC85A, CCDC93, CCNB2, CCT2, CCT3, CCT5, CCT7, CCT8, CD14, CD163, CD22, CD226, CD276, CD2BP2, CD6, CD63, CD93, CDC25A, CDH10, CDH26, CDH5, CDH8, CDHR5, CDIPT, CDK14, CDK18, CDK20, CDK5, CDK5R2, CDK5RAP2, CDK8, CDKN2B, CDKN2D, CDRT4, CEACAM1, CEACAM19, CEACAM21, CELSR1, CEMIP2, CENATAC, CENPC, CENPI, CEP126, CEP128, CEP135, CEP192, CEP350, CEP57, CEP63, CEP83, CEP85, CERCAM, CERK, CERKL, CERS5, CFAP251, CFAP70, CFLAR, CGREF1, CHCHD2, CHCHD3, CHCHD4, CHD2, CHI3L1, CHL1, CHMP1B, CHMP2A, CHP1, CHRNA4, CHRNA6, CHRNB2, CHRNB3, CHST1, CHST2, CIAO2B, CIAPIN1, CIP2A, CISD3, CKMT2, CLDN1, CLDN10, CLEC14A, CLIP3, CLIP4, CLPP, CLPTM1, CLPTM1L, CLSTN2, CLTA, CLTB, CMAS, CMKLR1, CNIH3, CNTN1, CNTRL, COA3, COA6, COG4, COL11A1, COL12A1, COL16A1, COL1A1, COL1A2, COL3A1, COLQ, COMMD5, COMMD7, COMMD9, COPS4, COPS5, COPS6, COPS7A, COPZ1, COQ2, COQ7, CORIN, CORO2A, COX5A, COX6B1, COX7C, COX8A, CPA2, CPEB1, CPLANE1, CPLX2, CPO, CPS1, CPT1A, CPVL, CRACDL, CREB3L1, CREBZF, CRK, CRKL, CRTAP, CSAD, CSDC2, CSPG5, CSPP1, CST3, CSTPP1, CTNND2, CTSF, CTXN1, CUEDC2, CUZD1, CXCL12, CXXC4, CYB5R1, CYC1, CYP27C1, CYP2A6, CYP2E1, CYP2S1, CYSLTR2, CZIB, DAB1, DBF4, DCAF16, DCAF7, DCC, DCDC1, DCLK1, DCTN2, DCTN3, DCX, DDAH1, DDIT3, DDOST, DDX31, DDX41, DDX46, DDX49, DEDD2, DENND2A, DENND2D, DENND3, DENND6A, DENR, DEPP1, DFFA, DGKB, DGKD, DHDDS, DHODH, DHRS7B, DIO2, DIPK1B, DIPK1C, DIPK2B, DLAT, DLD, DLL4, DMAC1, DMBT1, DMTF1, DNAH1, DNAH10, DNAH12, DNAH2, DNAH9, DNAJA1, DNAJA4, DNAJB1, DNAJB11, DNER, DNHD1, DOK4, DOK6, DONSON, DORIP1, DPH3, DPH6, DPYSL3, DRD2, DRP2, DTD2, DTNB, DTWD1, DUOX1, DUSP11, DUSP6, DYNC1I1, DYNC2I1, DYNLL1, DYNLL2, DZIP1L, EBF3, ECHS1, ECSIT, EDA2R, EDEM1, EDN1, EDNRB, EEF1AKMT3, EFCAB13, EFHC1, EHBP1, EHF, EIF3I, EIF3K, EIF4G2, EIF5A, EIF6, ELF2, ELOVL7, ELP6, EMC7, EMILIN2, EML2, EML6, EN1, ENDOV, ENG, ENO4, EOGT, EPG5, EPHA7, EPHB3, EPHX2, EPS8, EQTN, ERBB4, ERBIN, ERC2, ERG, ERGIC3, ERI3, ERP29, ERVK3-1, ERVW-1, ESR2, ESYT3, ETAA1, ETS2, EVA1C, EYS, F11R, FABP5, FADS6, FAF2, FAM168A, FAM186B, FAM199X, FAM20A, FAM219A, FAM227B, FAM32A, FAM76A, FAM76B, FANCC, FARSA, FBLN1, FBLN2, FBLN5, FBN1, FBXL13, FBXO2, FBXO4, FBXW12, FCGR2C, FCGR3A, FCHSD1, FGR, FIBP, FICD, FITM2, FJX1, FKBP11, FKBP1B, FKBP2, FKBP4, FKBP5, FLT1, FLYWCH2, FMC1-LUC7L2, FNBP4, FNIP2, FOXF1, FOXN3, FPGT-TNNI3K, FRMD3, FSD1, FSD2, FSIP2, FST, FXR2, FXYD3, FXYD7, FYTTD1, G6PC3, GABRA6, GABRE, GALNT2, GALNTL6, GAMT, GAPDH, GARIN5A, GATAD1, GATD3, GBA1, GBA2, GBE1, GBF1, GDAP1L1, GDE1, GDF11, GEMIN8, GET3, GFER, GFRA1, GGCT, GGT1, GGT5, GGTA1, GIMAP5, GJC1, GK5, GLA, GLB1L2, GLIPR1L1, GLRX3, GLRX5, GLUD2, GNB1, GNG3, GPAT2, GPATCH1, GPATCH8, GPNMB, GPR135, GPR141, GPR161, GPR17, GPR18, GPR26, GPR65, GPR82, GPRC5A, GPS1, GRAMD2A, GRIA3, GRIN3A, GRM7, GRSF1, GSAP, GSDMB, GSG1L, GSS, GSTM4, GSTO2, GTF3C6, HAMP, HAPLN1, HAS3, HCCS, HCFC1R1, HDAC7, HDLBP, HECA, HERC6, HERPUD2, HHATL, HIGD1B, HIGD2A, HINT1, HK1, HKDC1, HMBOX1, HMOX2, HMSD, HNRNPD, HNRNPU, HOMER1, HPS4, HRAS, HSBP1, HSD11B1, HSD17B10, HSF4, HSP90AA1, HSP90AB1, HSPA4, HSPA5, HSPA6, HSPA8, HSPA9, HSPBAP1, HSPBP1, HSPD1, HSPE1, HTATSF1, HTR1F, HYCC1, HYDIN, ICMT, IDH3B, IDH3G, IDNK, IFITM10, IFNAR2, IFT122, IFT25, IGF1, IGF1R, IGF2, IGF2BP2, IGFBP4, IGFBP5, IGFBP6, IGSF1, IGSF10, IL33R, IL4R, ILF2, IMMT, IMPDH1, INCENP, ING5, INPP5B, INSYN1, INTS10, INTU, INVS, IQCN, ISM1, ISOC2, ITGA1, ITGA2B, ITGA5, ITGB3, IZUMO4, JAKMIP1, JARID2, JPT1, JTB, KANK4, KATNBL1, KCNA6, KCNAB3, KCND3, KCNIP3, KCNJ5, KCNJ6, KCNN3, KCNQ4, KCTD21, KCTD6, KDELR3, KDM3A, KEL, KHK, KIAA0040, KIF21B, KIF26B, KLHDC1, KLHDC10, KLHDC3, KLHL1, KLHL13, KLHL25, KLHL7, KPNA2, KPNB1, KRABD1, L3HYPDH, L3MBTL1, LAMA4, LAMTOR4, LAMTOR5, LARGE1, LARS2, LASP1, LBH, LCP2, LDAF1, LDHAL6B, LDHB, LEF1, LEMD2, LETM2, LGI2, LGMN, LHX4, LIMK2, LIMS2, LIPC, LIX1, LIX1L, LMO3, LMOD3, LMX1A, LMX1B, LOXL2, LPIN3, LPO, LRBA, LRCH1, LRMDA, LRP2, LRP2BP, LRPAP1, LRRC32, LRRC3B, LRRC47, LRRC4C, LRRC55, LRRC59, LRRC66, LRRN3, LSG1, LSM1, LSM4, LSP1, LSS, LTB4R, LUC7L3, LUM, LYPD1, MAGEC3, MAGED1, MAGEH1, MANEAL, MANF, MAP1LC3A, MAP2K2, MAP2K4, MAP3K3, MAP3K8, MAPK13, MAPK14, MAPRE3, MARCKS, MAST2, MBD5, MCC, MCHR1, MCM6, MDFI, MDH2, MDN1, ME2, MEA1, MECOM, MECR, MED23, MEP1B, MEST, METAP1D, METTL9, MFN2, MGA, MICAL2, MICU1, MIEF1, MKRN1, MKRN2OS, MLLT10, MMAB, MMD, MMP16, MMP2, MMRN2, MN1, MORN2, MOXD1, MPP3, MPZ, MPZL1, MRFAP1, MRM2, MRPL13, MRPL15, MRPL20, MRPL21, MRPL27, MRPL28, MRPL36, MRPL37, MRPL47, MRPS11, MRPS12, MRPS15, MRPS2, MRPS34, MRPS7, MRTFB, MS4A14, MS4A4A, MS4A7, MSANTD2, MSR1, MTAP, MTBP, MTMR12, MTOR, MUC20, MUL1, MUSK, MYADM, MYCBPAP, MYCT1, MYDGF, MYG1, MYH3, MYH7B, MYL12B, MYL6, MYO1A, MYSM1, N4BP1, N4BP2L1, NABP2, NADSYN1, NANOS3, NAXE, NCAN, NCAPG, NCKAP5, NDRG4, NDUFA2, NDUFA3, NDUFA6, NDUFA7, NDUFB10, NDUFB11, NDUFB2, NDUFB3, NDUFC2, NDUFS3, NDUFS6, NDUFS8, NDUFV2, NECAB3, NEDD4L, NEDD9, NEK5, NETO2, NEU1, NFE2L3, NFS1, NFX1, NGFR, NHLRC3, NHP2, NHSL2, NIPSNAP1, NIPSNAP2, NKAIN3, NKAIN4, NKTR, NLRC5, NLRP14, NMB, NME9, NMNAT3, NMUR2, NOC2L, NOC4L, NOMO2, NOP10, NOSTRIN, NOTCH4, NPAP1, NPNT, NPTX2, NR1I3, NR2C1, NR2C2, NR4A2, NRXN3, NSMAF, NSMCE1, NSRP1, NSUN5, NT5C1A, NT5C3B, NTMT1, NTN1, NTN4, NTSR1, NTSR2, NUDT13, NUDT16L1, NUDT6, NUTF2, NYAP2, OAZ1, OAZ2, ODC1, OGDH, OGN, OLFM1, OLFM2, OLFML3, OR2W3, OSBPL10, OSMR, OST4, OSTC, OTUD5, OVGP1, PADI1, PALMD, PARK7, PAX5, PAXIP1, PBX1, PCDH10, PCDH12, PCDH15, PCDH17, PCDH18, PCDH8, PCDHGB2, PCDHGC3, PCP4, PCSK6, PCSK7, PDAP1, PDCL3, PDE6D, PDE9A, PDGFRA, PDHX, PDIA3, PDIA4, PDIA6, PDK1, PDRG1, PDSS2, PDZD11, PEG10, PFDN6, PFN2, PGAM1, PGM1, PGM2L1, PHB1, PHB2, PHC3, PHF19, PHF23, PHKA1, PHYHIPL, PID1, PIGB, PIGL, PIGS, PIN1, PINK1, PIP, PIP5K1A, PIP5K1B, PIPOX, PITHD1, PITPNB, PJVK, PKD1L1, PKD1L2, PKD1L3, PKD2, PKDREJ, PLA2G5, PLAAT1, PLAG1, PLCH1, PLCXD2, PLD3, PLEKHA5, PLEKHG1, PLEKHG4, PLEKHJ1, PLPPR1, PLSCR1, PLXND1, PMFBP1, PMM2, PMPCA, PNMA3, PNN, PODXL, POGZ, POLDIP2, POLR1D, POLR2C, POLR2I, POLR2L, POMZP3, POP4, POU2F1, POU3F2, POU5F2, PPEF1, PPIB, PPIL1, PPM1G, PPM1M, PPP1R15A, PPP1R1A, PPP1R3E, PPP1R7, PPP2CB, PPP2R5C, PPP2R5D, PPP5C, PPRC1, PPTC7, PRADC1, PRCP, PRDM8, PRDX2, PRDX3, PREB, PRELID2, PRELID3A, PRKAB1, PRKAR2B, PRKCD, PRKCH, PRKCZ, PRMT5, PROX2, PRPF4, PRPS1, PRSS37, PSMA7, PSMB2, PSMB3, PSMB5, PSMB6, PSMB7, PSMC3, PSMC4, PSMC5, PSMD2, PSMD4, PSMD8, PSME3, PSMG4, PSTK, PTDSS1, PTGFR, PTK2B, PTK6, PTMS, PTN, PTPMT1, PTPN2, PTPN3, PTPN7, PTPRB, PTPRO, PTPRU, PTPRZ1, PUF60, PYCR1, PYGL, PZP, RAB15, RAB3A, RAB6B, RAB7A, RAB8B, RABAC1, RABEPK, RABGEF1, RABL2A, RAC3, RAD18, RAD54L, RALBP1, RALGPS1, RANBP9, RAP1GAP, RAP2A, RAPH1, RASA1, RASGRF1, RASL10A, RASL11B, RBM23, RBM25, RBM33, RBM4, RBP2, RCAN2, RCOR1, RCOR3, REEP1, REEP2, RELL1, RERG, RET, RFC4, RGS16, RGS2, RGS4, RGS6, RHEB, RIC8A, RNF115, RNF25, RNLS, ROBO2, ROBO4, ROM1, RPAIN, RPGR, RPL27, RPL41, RPN1, RPN2, RRAS2, RRP1B, RSKR, RSPH4A, RSPO2, RSPO4, RTL1, RTL9, RTN2, RUNDC3A, RUVBL2, S100A16, S100A9, S100PBP, SART3, SAT2, SATB1, SCARB1, SCD5, SCML1, SCNM1, SCO1, SCRN1, SCUBE1, SCUBE3, SDC1, SDC2, SDHAF1, SDHB, SDHD, SDSL, SEC22B, SEC31B, SEC61A1, SECISBP2, SELENOW, SEMA4D, SEMA5B, SEMA6D, SEPHS1, SEPTIN1, SERF2, SERPINA1, SERPINA3, SERPINA5, SERPINB8, SERPINB9, SERPINE3, SESN1, SESTD1, SF3A1, SF3B5, SFI1, SFXN1, SGK1, SGMS2, SH2B3, SH3BGRL3, SHPRH, SIAH3, SIGLEC9, SIKE1, SLA, SLC11A1, SLC12A7, SLC16A12, SLC16A2, SLC18A2, SLC22A5, SLC24A1, SLC25A11, SLC25A29, SLC25A3, SLC25A30, SLC25A37, SLC25A5, SLC27A4, SLC27A6, SLC28A2, SLC2A13, SLC2A2, SLC2A4, SLC35F1, SLC38A6, SLC39A7, SLC45A1, SLC46A3, SLC4A5, SLC4A9, SLC52A3, SLC5A7, SLC5A9, SLC61A1, SLC6A3, SLC6A4, SLC7A4, SLC9A8, SLCO4A1, SLITRK5, SMAP1, SMDT1, SMIM20, SMPD1, SMPD3, SNCA, SNED1, SNRPA1, SNTG1, SNURF, SNX19, SNX25, SNX31, SOD1, SORD, SOX4, SOX6, SP100, SP140L, SPAG5, SPAG6, SPATA18, SPATA31G1, SPATS2, SPATS2L, SPCS3, SPINK5, SPOCD1, SPR, SRA1, SRARP, SREK1, SRPRB, SRRM1, SRSF11, SRSF5, SSBP3, SSR2, SSTR1, ST3GAL1, ST7L, STARD8, STARD9, STAT2, STAT5A, STAU2, STIP1, STK17A, STK31, STRAP, STT3B, STX12, STX2, STYK1, SUOX, SUPT4H1, SURF4, SUSD2, SV2C, SWI5, SYCP2L, SYNE3, SYNJ2, SYT17, SYTL3, TAF13, TAMM41, TARBP1, TAS2R39, TAS2R40, TAS2R5, TBC1D8B, TBC1D9, TBL2, TCAF1, TCERG1, TCF7, TCP11L1, TDRD3, TDRD6, TENT4A, TEX264, TFAP2E, TFIP11, TFR2, TGM2, TH, THAP11, THAP8, THBS4, THSD4, TIGAR, TIMCC, TIMM10, TIMM13, TIMM17A, TIMM23, TIMM8B, TIPRL, TLE2, TLR2, TM2D2, TMC6, TMCC1, TMED3, TMED9, TMEM120A, TMEM131, TMEM132B, TMEM139, TMEM147, TMEM160, TMEM165, TMEM167A, TMEM169, TMEM178B, TMEM185A, TMEM200C, TMEM208, TMEM243, TMEM255A, TMEM26, TMEM38A, TMEM41A, TMEM62, TMEM63B, TMEM9, TNFRSF10A, TNFRSF10B, TNFRSF19, TNFRSF1B, TNNI3K, TNRC6A, TNS1, TOMM22, TOMM40, TP53TG5, TPBG, TPGS2, TPH2, TRAF5, TRAK1, TRAM2, TRIB2, TRIM22, TRIM52, TRIM58, TRIM66, TRIM67, TRMT11, TRPC1, TRPC6, TRPM2, TRPT1, TRPV6, TSEN2, TSPAN1, TSPAN14, TSPAN17, TSPAN19, TSPAN3, TSPAN8, TSPYL6, TSSK4, TTC1, TTC21A, TTC23L, TTC7A, TTC9, TTLL4, TTLL6, TTLL9, TTN, TUB, TUBB2A, TUBB3, TUBGCP3, TUFM, TUT4, TVP23C, TXN2, TXNDC17, TXNL4A, TYW2, U2AF1, UBA52, UBAP1L, UBASH3B, UBB, UBE2V1, UBFD1, UBL5, UBL7, UBR5, UCHL1, UGDH, UGGT2, UNC13A, UNC13C, UNC45A, UPF3B, UQCR10, UQCR11, UQCRC1, UQCRC2, UQCRFS1, USH1C, USP19, USP36, USP40, USP49, UTP4, VAMP2, VAT1, VAV2, VCP, VDAC2, VDAC3, VPS11, VPS25, VPS45, VPS72, VSIG4, VSX1, VWA3A, VWF, WBP2NL, WDR33, WDR46, WDR59, WDR77, WDR83, WHAMM, WNK3, WNT2B, WNT7B, WRN, WSB2, WWP1, XKR9, XPA, XRCC2, XRN1, YARS1, YIF1B, YIPF2, YIPF3, YKT6, YWHAE, ZBTB25, ZC3H6, ZC4H2, ZCWPW1, ZEB1, ZFAND2A, ZIC3, ZMAT1, ZMAT5, ZMPSTE24, ZMYM5, ZMYND8, ZNF133, ZNF169, ZNF19, ZNF207, ZNF219, ZNF226, ZNF251, ZNF254, ZNF274, ZNF280D, ZNF333, ZNF337, ZNF385D, ZNF398, ZNF410, ZNF419, ZNF497, ZNF503, ZNF518B, ZNF528, ZNF543, ZNF551, ZNF577, ZNF589, ZNF594, ZNF600, ZNF606, ZNF608, ZNF621, ZNF622, ZNF649, ZNF655, ZNF660, ZNF662, ZNF706, ZNF711, ZNF782, ZNF789, ZNF805, ZNF860, ZNF891, ZNHIT1, ZNRD2, ZRANB3, ZXDA, ZXDC

Column: ACEL-24-e70075-s003.xlsx-PolyA_pF_Young_vs_Old-Gene
Genes (744): A2M, ABCA2, ABCA7, ABCC3, ABHD14A, ABHD3, ABHD4, ABHD8, ACKR4, ACTL6A, ADCY9, ADGRE2, ADRA1D, ADRA2A, ADRA2C, ADRB2, AGPAT5, AGT, ALDH3B1, AMIGO2, AMOTL1, ANGPTL4, ANLN, ANP32E, ANTXR1, AP3S2, APOBEC3B, APOLD1, AQP1, AR, ARHGAP11A, ARHGAP11B, ARHGAP19, ARHGEF10L, ARHGEF39, ARID5A, ARL4D, ARL6IP1, ARL6IP6, ARSB, ARTN, ASAP3, ASF1B, ASPA, ASPM, ASS1, ATAD2, ATAD5, ATP8B3, AUNIP, AURKA, AURKB, B4GALNT3, BARD1, BCL2L12, BDKRB1, BEX4, BIRC5, BLM, BNC1, BORA, BRCA1, BRCA2, BRD8, BRI3, BRINP1, BRIP1, BST2, BTG2, BUB1, BUB1B, BUB3, C12orf75, C18orf54, C1QTNF1, C1QTNF2, C1R, C1RL, C1S, C1orf198, C21orf58, C3orf70, C4orf46, C5orf34, C6orf132, CABLES1, CADPS, CALCOCO1, CAMK2G, CAMK2N1, CAMK4, CASP1, CAVIN2, CBLN3, CBX1, CCBE1, CCDC106, CCDC15, CCDC150, CCDC18, CCDC34, CCDC77, CCDC88A, CCN2, CCN5, CCNA2, CCNB1, CCNB2, CCNE2, CCNF, CD163L1, CD274, CD81, CDC20, CDC25A, CDC25B, CDC25C, CDC42EP2, CDC45, CDC6, CDC7, CDCA2, CDCA3, CDCA5, CDCA7, CDCA8, CDK1, CDK2, CDKN1A, CDKN2C, CDKN3, CDT1, CEBPD, CELF2, CEMIP, CENPA, CENPE, CENPF, CENPH, CENPI, CENPK, CENPL, CENPM, CENPN, CENPO, CENPU, CENPW, CEP128, CEP135, CEP152, CEP192, CEP55, CEP57L1, CEP72, CEP78, CEP85, CEP97, CERCAM, CGAS, CHAC2, CHAF1A, CHAF1B, CHDH, CHEK1, CHPF, CHTF18, CIP2A, CIT, CKAP2, CKAP2L, CKAP5, CKS1B, CKS2, CLMB, CLN6, CLSPN, CNTRL, COL8A2, CORO2B, COXFA4L2, CPAP, CPQ, CSE1L, CSPG4, CSRP2, CST3, CST6, CTIF, CUX1, CXCL1, CYB561D1, CYB5D2, CYB5R3, CYP1B1, CYP26B1, DARS2, DBF4, DBF4B, DCK, DDIAS, DDX11, DDX39A, DDX46, DEK, DENND2A, DENND6B, DEPDC1, DEPDC1B, DHFR, DHRS1, DHRS3, DHX15, DIAPH3, DKK2, DLGAP5, DMC1, DMPK, DNA2, DNAJC9, DNAL4, DNMT1, DONSON, DPP4, DSN1, DTL, DUSP12, DUSP2, E2F1, E2F2, E2F7, E2F8, ECH1, ECT2, EFEMP2, ELOVL6, EME1, EPHX1, EPOR, ERCC6L, ESCO2, ESPL1, ETV7, EVA1C, EVI2B, EXO1, EXOSC8, EZH2, FABP3, FAM107B, FAM111A, FAM111B, FAM171B, FANCA, FANCB, FANCD2, FANCG, FANCI, FANCM, FBLN5, FBXO32, FBXO43, FBXO44, FBXO5, FBXW4, FCGRT, FEN1, FEZ1, FGF13, FGFR3, FIGNL1, FIRRM, FNDC1, FOXM1, FOXO1, FOXRED2, FSD1, FTH1, FUS, G2E3, GAA, GABARAPL1, GAS2L3, GDE1, GDPD5, GEN1, GINS1, GINS2, GINS3, GINS4, GLIS2, GMNN, GNPTG, GPC4, GPD2, GPR85, GPSM2, GRN, GSN, GSTCD, GTSE1, H1-4, H2AX, H2AZ1, H2AZ2, H6PD, HAS2, HASPIN, HAUS3, HAUS6, HAUS8, HBEGF, HCK, HEBP2, HELLS, HHAT, HJURP, HLA-A, HMGB2, HMGB3, HMMR, HNRNPA2B1, HNRNPH1, HNRNPH3, HNRNPR, HOXB5, HOXD9, HPS1, HROB, HSPB6, HSPB7, HSPB8, HYLS1, ID1, IDS, IFI27, IFITM3, IFT140, IFT43, IGFBP3, IGFBP5, IGFBP6, IGFBP7, IL11RA, IL20RB, IMPA2, INCENP, INHBB, INPP4B, INPP5F, INSYN1, IQGAP3, IRAG1, ISG20, ITGA11, ITPKC, JDP2, KAT8, KCNA4, KCNK6, KCNQ3, KCTD11, KCTD21, KIAA0586, KIF11, KIF14, KIF15, KIF18A, KIF18B, KIF20A, KIF20B, KIF22, KIF23, KIF24, KIF2C, KIF4A, KIF7, KIFC1, KNL1, KNSTRN, KNTC1, KPNA2, KRT34, LARGE1, LBH, LBR, LFNG, LIG1, LIN9, LITAF, LMCD1, LMF1, LMNB1, LMOD1, LOXL4, LRP8, LRR1, LRRC3, LRRN4CL, LSAMP, LTBP3, LUM, LY6K, LYAR, LYRM9, LZTS3, MAD2L1, MAGED1, MAN1B1, MAN2B1, MANEAL, MAP1A, MAP1LC3A, MAP6, MAPRE3, MASTL, MCM10, MCM2, MCM3, MCM4, MCM5, MCM7, MCM8, ME2, MEDAG, MELK, MFAP4, MFAP5, MGARP, MGME1, MIS18A, MIS18BP1, MKI67, MKX, MLPH, MMP11, MMP24, MMS22L, MND1, MPHOSPH9, MR1, MSH2, MT1E, MT2A, MTBP, MTFR2, MTHFR, MXD3, MXRA5, MYBL2, MYEF2, MYO19, MYO1D, MYO1E, MZT1, NAGLU, NASP, NATD1, NAV2, NCAPD2, NCAPD3, NCAPG, NCAPG2, NCAPH, NCDN, NCEH1, NDC1, NDC80, NEFM, NEIL3, NEK2, NEK8, NEMP1, NET1, NETO2, NEURL1B, NFATC2IP, NFIX, NLRX1, NPTXR, NR4A3, NSD2, NTNG2, NUCB1, NUCKS1, NUDT15, NUF2, NUMBL, NUP107, NUP155, NUP205, NUSAP1, NXPH3, OIP5, OLFML2A, OLFML2B, ORC1, ORC6, ORMDL3, OSCP1, OSR2, PABIR2, PABPC1L, PAICS, PAQR4, PARD3B, PARP3, PARPBP, PASK, PAXBP1, PBK, PBX1, PBXIP1, PCDHGB7, PCLAF, PCNA, PDE4A, PDE5A, PDGFRB, PEG10, PGF, PGM2, PGRMC2, PHACTR3, PHLDA1, PHLDA3, PIF1, PIMREG, PJA1, PKMYT1, PKN3, PLAC9, PLCD3, PLD3, PLEKHA6, PLK1, PLK4, PLXNB1, PNMA8A, POC1A, PODNL1, PODXL, POLA1, POLD1, POLE, POLE2, POLQ, PPAT, PPP1CC, PRC1, PRDM8, PREX1, PRICKLE1, PRIM1, PRIMPOL, PRR11, PSIP1, PSMC3IP, PSRC1, PTBP2, PTGIS, PTTG1, RACGAP1, RAD21, RAD51, RAD51AP1, RAD54L, RAMP1, RANBP17, RARRES2, RASA1, RASSF2, RBL1, RBMX, RCAN2, RECQL4, REEP4, RETSAT, RFC3, RFC4, RFC5, RFTN1, RFWD3, RFX8, RGCC, RGMA, RHOBTB1, RIBC2, RMI2, RNASEH2A, RPS6KA2, RRAS, RRM1, RRM2, RTTN, SACK1D, SAMTOR, SANBR, SAPCD2, SCLT1, SCML1, SCML2, SELENOM, SEMA5A, SEMA6D, SETBP1, SFRP1, SGCA, SGO1, SGO2, SHC3, SHCBP1, SHE, SHMT1, SIRPA, SKA1, SKA3, SLBP, SLC19A1, SLC20A1, SLC25A20, SLC25A23, SLC25A40, SLC41A3, SLC43A3, SLC48A1, SMC2, SMC4, SMOC1, SMPD1, SOD3, SORBS1, SPAG5, SPC24, SPC25, SPDL1, SRC, SRSF1, SSH3, STAT2, STIL, STMN1, STMN2, STRIP2, SUV39H1, SUV39H2, SVEP1, SVIL, SVIP, SYNE2, SYPL2, TACC3, TAMALIN, TBC1D16, TBC1D31, TCEA3, TCF19, TCN2, TCTN1, TECPR2, TEDC1, TEDC2, TEX30, TGM2, TGM5, THBD, THBS1, THOC1, TICRR, TIMELESS, TIPE1, TIPIN, TM4SF1, TM4SF20, TMEM119, TMEM132B, TMEM150A, TMEM200A, TMEM45A, TMEM71, TMEM8B, TMEM98, TMPO, TNFAIP3, TNFRSF11B, TNFRSF1B, TNXB, TOB1, TONSL, TOP2A, TOPBP1, TP53INP2, TPCN1, TPD52L1, TPX2, TRABD2A, TRAIP, TRAPPC6A, TRIM14, TRIP13, TRMT9B, TRMU, TROAP, TSPAN13, TTF2, TTK, TUBGCP3, TWIST2, TYMS, UBAC2, UBE2C, UBE2E2, UBE2S, UBE2T, UCHL5, UHRF1, UNC13A, USP1, USP53, VDR, VRK1, VSTM2L, WDHD1, WDR62, WDR76, XRCC2, XRCC3, YIPF3, YPEL3, ZBTB47, ZCCHC24, ZDHHC1, ZER1, ZGRF1, ZHX2, ZMYND8, ZNF300, ZNF367, ZNF521, ZNF704, ZNF724, ZNFX1, ZWILCH, ZWINT, ZYG11A
